Paper: PMC9575227 (part 2 of 2)
Gene lists read by software from the paper's tables and supplementary files (Rummagene). Names were converted to human gene symbols, whatever the organism studied; row order is not kept.

Column: 12969_2022_747_MOESM6_ESM.xlsx-IFN_vs_CRMO-Gene_Name
Caption: Supplementary Material 6
Genes (277): AGBL3, MPO, UPK1B, SLC25A20, STK11IP, CACNB4, ANPEP, ZNF92, EHD1, IL1R2, CNTNAP3B, HBQ1, SYT11, MYBPH, CTSG, ALDH18A1, HBM, LENG8, RASL11B, BAMBI, RXFP2, GRAMD4, CDYL, SEMA3C, CLSPN, MRPS7, IFI44L, PRDX4, RFLNB, TAX1BP1, CANT1, UBAP1L, MAP3K11, SLC44A3, ZNF219, PDLIM2, DCAF4L1, FBXO39, KIF18B, ZFYVE16, PPM1F, ZNF316, ARSA, GSTM2, CLCN2, TSSK6, GPSM3, DDI2, PLCD3, AVIL, MOXD1, PAFAH1B2, PBXIP1, MATK, DPCD, CDCA3, ADGRG3, NKAP, CASS4, DEFA1B, RUVBL2, ISL2, OTX1, CCDC125, FTCD, CLCN6, NIPAL4, MICU3, EGR1, ELK4, CDK16, ADRA2A, ZC2HC1C, SCAP, RTN2, TMEM41A, CCSER1, GUCA1B, CLASRP, TIGD3, CCDC152, CENPF, MPZL3, SGK1, TMED6, DUSP11, TLR7, HIF1A, SYNM, SPDYE5, SAMD14, RPE, DBN1, CENPN, CXorf65, TAGLN2, CACNG6, OTUD5, LINGO3, IL1RAP, SKIC2, CDH26, AOC3, RASL12, CDK18, CAMTA2, CTSD, TMPRSS11E, TLE6, STK38L, SFRP4, INPPL1, ADCYAP1R1, SLC22A1, SLC45A2, HERC6, B3GALNT1, IFI27, HPCAL4, SHC1, ZNF524, PRL, MKRN2, SLC39A8, OTOF, SH3BP2, CIC, DHX16, SKA1, FKBP8, TFDP3, AKT1S1, DEFA1, ANKDD1A, DYRK1B, PLEKHG3, NUSAP1, ARHGEF40, DEF8, TTF2, STX6, CHRDL1, GTPBP2, ENGASE, FAM3D, RPS6KB2, NDUFA10, WNT10B, KLHL17, AVPR2, KLHDC7B, NLRP10, RAPGEF3, PIK3R2, SPTA1, B9D2, SGTA, CYP4B1, NEURL1B, FBXO6, PLRG1, EPHB4, NSMF, TREM1, PDK4, NLRX1, PSENEN, BBS12, DOK4, DCUN1D1, SIGLEC9, SERPINA12, ARPP21, DTX2, EPHB3, RNPEPL1, MNT, ALDH6A1, PRAMEF14, ZSWIM8, CALCOCO1, SPRYD3, ZNF260, RPS6KA5, LOXL4, RTN1, RAB36, BPI, EXTL3, KISS1R, APPL1, DMTN, RHPN1, DYDC1, PRR27, CTPS1, ICAM3, CPED1, RUNDC3A, FXR2, PGAP6, ZNF639, BMF, LOC102724560, GINS3, LPAR2, CNTNAP3, SIRPB2, AQP10, PDE4A, SLC38A5, TAF4, HBZ, MINDY1, HAND1, ABCC9, DEFA3, NDRG2, GSTCD, SCAMP4, CABP4, METTL4, ZNF865, GEN1, DEFA4, KDELR1, TAF5L, HEATR6, EXOSC9, TMEM200B, ZNF557, GRK2, TOP2A, TMEM17, TSPAN12, ACOX3, SLC43A2, G3BP2, CRISP1, CAMKK1, SEC24C, RCC1L, PTCH1, CD38, ALG10, SLC66A2, PGAP1, PPP1R12C, PCBP3, RPGR, SEC61A2, MKI67, CREG2, CYP24A1, NQO2, VAPB, PTMS, ABCB7, C21orf58, OR1J2, TSGA10IP, USP18, GNRH1, CBS, NECTIN1, KIRREL2, ACSF2, TAP1, TGM3, MGMT, OPALIN, FANCL, GABRA6, IL1R1, ZNF888, ERMAP, GNAI2

Column: 12969_2022_747_MOESM6_ESM.xlsx-IFN_vs_JIA-Gene_Name; 12969_2022_747_MOESM6_ESM.xlsx-JIA_vs_IFN-Gene_Name
Caption: Supplementary Material 6
Genes (256): HOMER2, CXorf65, SAMD4B, NLRX1, MALSU1, PRDX4, TM4SF5, CACNG6, ABCB8, C1R, CYP4F11, CNTNAP3B, CDCA8, LOC102724560, RPL36A-HNRNPH2, LOC100653133, TRIP6, QSOX1, SPATA25, ITGA2B, HERC6, CLCN2, CASP10, RFC4, PADI2, FAM221B, IFNLR1, ZNF699, PPAT, ALDH18A1, KCNH7, LMTK3, ZNF92, TMEM201, HAND1, RTN2, NLRC4, OPALIN, SAMD14, RAPGEF3, IL1R1, PLRG1, TAF4, HBZ, GINS3, ARMCX1, MRPS7, SEMA3C, CNTNAP3, VSTM2B, FBXO2, HPCAL4, RAPGEF2, C22orf15, CENPF, ZNF316, MYH11, AOAH, XAF1, DOK4, CDH26, SHE, CHRDL2, KLHL14, RPGR, MAG, ADCYAP1R1, ZDHHC23, TMC5, KCTD21, PRR15L, MPP7, TRIM46, AQP10, SEH1L, HBM, TMED6, ASCC2, MRTO4, CTPS1, NAB1, CCDC15, FABP6, POPDC2, CCDC13, AGRN, AGBL3, HBA2, PPP1R12C, ISL2, CCDC126, CATIP, SEC61A2, CDK18, TGM3, ZNF350, TMPRSS11E, STAR, CEACAM19, CALCOCO1, MYL4, CRHR2, TBC1D32, FCHO2, GLOD4, LOC105373989, SLC39A8, TTR, ELOVL4, ZNF524, RNASEH2A, MCOLN2, SERTAD3, NCAPH, FAM151B, FOXD2, SLC46A2, SIGLEC1, PIK3R2, ARHGEF40, ECRG4, THOC5, COMP, AOC3, ALDH1L2, SAV1, PSENEN, SBK1, PON2, RAPGEFL1, EXTL3, MOXD1, CAMKK1, SLC25A20, OTOF, GRAMD2A, FANCL, MCM8, EMC4, MAP2K4, GTPBP2, HSF4, EMP3, GBE1, MKI67, MCEMP1, ZFAND1, DDX60, SLC38A5, MNT, INTS14, CERKL, CYP4B1, GNRH1, AVPR2, FAM234A, SSTR3, MTERF3, CDK1, SIGLEC9, CYB561D1, MATN1, NIPSNAP1, FBXO8, SLBP, NUSAP1, AP1S1, MIS18A, DDI2, INPP5E, NLRP10, HEY1, PLK2, SPTA1, NDUFA10, SEC24C, INHBB, RFX2, IL1RAP, ACP3, MKRN2, MINDY1, PSMG1, CDCA3, SLC43A2, PPA2, SKA1, FAM3D, LOC101927375, TSPYL2, NOC3L, NUMA1, NXPE2, FKBP8, SRPRA, KLF7, ALDH6A1, SERAC1, KRT39, HBA1, PEPD, LPAR2, SYTL4, TRMT61A, FAM20A, LGALS3BP, KLHDC7B, SERTAD4, PDK4, AVIL, RUNDC3A, SLC22A1, STAC2, TBC1D24, FBXL13, ZKSCAN3, HROB, GCSAM, CYB5R2, CRYBB3, CCSER1, DCUN1D1, GSTCD, CASS4, CYP2B6, SREK1IP1, DHX16, SNORC, TRPC3, CBS, ERCC6, ADRA2A, B3GALNT1, AP3B2, SGK1, CPT2, PVR, TADA1, NUP50, IFI27, TIPARP, ZP2, LDHAL6A, KCNA2, RTN1, EPDR1, FBXO39, ADGRG3, ZNF835, DYDC1, AK1, ELK4, PAK6, ZNF639, SPINK8, AMFR

Column: 12969_2022_747_MOESM6_ESM.xlsx-JIA_vs_Controls-Gene_Name
Caption: Supplementary Material 6
Genes (382): OSCAR, LTF, NT5M, TTC7B, MAP3K6, TRAPPC4, NDUFA7, TMEM258, LIM2, TSPAN4, DEFA1, MATR3, SEC23A, RUFY1, SEH1L, ZNF57, CCDC25, AK1, TMEM132A, GFOD1, ETHE1, STOM, SIGLEC9, UBE2K, CD1A, ELOC, ASCC2, UBAP2, TVP23C-CDRT4, AHCYL2, REST, C6orf136, FRRS1, CALM3, FGR, RETN, RAB11B, GPAA1, HEMGN, IER3, CARNMT1, AGPAT2, CD209, RAI2, CCDC71, INHBA, BCL3, MOGS, RNF183, NBEAL2, MXD3, A2ML1, YDJC, PGA3, TMEM164, TNFRSF13B, OSBPL3, MBTPS1, ACP3, ISL2, MTRF1L, LACTB2, EIF3A, GIPR, MS4A4A, ZDHHC23, SSPN, TMEM167B, RAB20, SMIM3, NAA35, CDC23, MAGEE1, MTMR12, DHRS13, NT5DC4, LGALS4, FAM221B, SLC33A2, POLR2J, DEFA1B, MOSPD3, B3GNT8, TRAF3IP2, S100A12, REPS1, ANKRD9, LOXL1, NFKBIZ, ELANE, FRMPD3, KLF5, DHX40, MED19, TESMIN, SNRNP27, KMT5A, KIAA0930, SFMBT2, PPARGC1B, POGK, LPCAT4, ATP5MC2, IER2, SNAPC2, IDI1, U2AF2, SEZ6, ARL6IP1, AGTRAP, SMIM13, CRISP3, ACYP1, FSCN3, PAQR6, GNAI2, AXIN1, HOMER2, CTSD, THEM5, CA4, CAMP, HPS3, ALDH1L2, UPK3A, GRINA, SNX25, TGIF2-RAB5IF, CACFD1, PANX2, CEP97, BTBD1, PRKCZ, SLC4A7, CARMIL1, NELFCD, ORMDL2, TRB, COL6A2, TGM3, FBRS, HLA-DRB5, ELP1, NSD2, PPOX, IMMT, NDUFV3, SNX16, SHISA5, CACNB1, ZNHIT1, PLGLB1, INAFM1, SCO1, TKT, ATP2C1, ARMC2, MOB1B, LILRA5, PSMB1, KCTD7, SFR1, PDGFA, S100A9, SMIM12, NOS3, RNASE2, OLA1, RPL37A, CD82, ABCA2, RANBP10, SHPK, LARP4, CDY1, LNX2, CD300LB, BBC3, VIRMA, METTL22, CXCL16, GLOD5, FDXR, SVIP, TRAM2, MKI67, ARC, WDR33, PGAP6, TMEM205, MRFAP1L1, FAM3A, BATF, GSTO1, COG3, TMEM167A, YEATS2, LYPLA2, AP1S1, ZNF117, STX18, TRIM44, DAPK1, ANKDD1A, BPI, ABCC1, TMEM50B, IKBKG, ZC3H12A, ALDH6A1, SETBP1, FURIN, CD63, CCR1, ACYP2, MTF1, GCM2, ZNF524, AEBP2, SETD1A, S1PR4, WWOX, POLE4, PPT1, TMEM92, LOC105373146, MAFK, SP4, INHBB, CHRNE, TXN2, PI3, MLLT10, TBCB, GRAMD2B, TRAPPC14, SGPP1, CHDH, TSNAXIP1, PARD6A, DUSP23, CCDC86, TMOD4, SCN1B, NMRK2, COMMD9, ACVR1, GRAMD1A, SLC46A3, NINJ1, EGR1, DEFA3, EVA1B, PIM3, EPHB3, NUDT22, STK32C, GABPB2, PPP1R12C, SLC1A3, PLGLB2, ARHGEF12, AFP, HLA-DQA1, HOMER3, PGA4, THADA, CATSPER1, CLMN, TMEM158, GPR143, PACRGL, GJC2, CNOT6L, NTSR1, RELB, MGAT4B, ZFAND2A, LCN2, CENPM, VSTM2B, ARMCX6, SLBP, VPS25, CACNG8, GSPT1, IL2RG, METTL15, SH3RF1, NLRC4, EML2, SPATC1, B3GALT6, MIER2, FOXN3, MYO19, SUCLA2, CORO1A, IGFBP2, TOLLIP, SWSAP1, PLEKHM2, PEX39, APH1A, MCEMP1, STT3A, KCTD11, SPATA25, OR51S1, FAM114A2, CFP, ATP6V0A2, CEP192, EEF2K, ST6GALNAC6, HRH4, MAGOH, CHRDL2, TBC1D8, HAND1, HP, COMMD5, LOC101927375, TPP1, PSMD13, SMPD3, SERGEF, CSTA, H1-3, MMP9, TFDP1, MYL6, METTL9, MIX23, CBX4, USF3, FRS2, ZCCHC10, ZNF233, TUBGCP4, PARM1, CAPN3, PTPRN, MPO, GNA15, PFKM, TSPO, F13B, NAT14, NUFIP2, DEFA4, FHIP1B, TRIT1, TSC22D1, TNN, SKA1, TRAPPC5, SIN3B, F13A1, TYMP, PLIN3, EML3, CLYBL, NDUFA11, RNGTT, ATP5MC1, HLA-DQB1, CCER2, NDST2, TUBGCP3, OAZ3, TCEAL9, WDR20, ABCB10, BCL2L12, MMP8, AKT2, SERPINB10, CEACAM3, ALKBH7, SMARCD3, IL1RN

Column: 12969_2022_747_MOESM5_ESM.xlsx-interferon_stimulated_genes-Name
Caption: Supplementary Material 5
Genes (28): SOCS1, IFIT1, LY6E, OAS3, IFIT3, RSAD2, CXCL10, OASL, RTP4, ISG15, DDX60, IFI6, HERC5, IFI27, HERC6, IFIT5, OAS1, LAMP3, OAS2, GBP1, EPSTI1, IFI44, SIGLEC1, IFIT2, SPATS2L, MX1, USP18, IFI44L

Column: 12969_2022_747_MOESM3_ESM.xlsx-Control_vs_Infection_vs_Rheuma-Gene_Symbol
Caption: Supplementary Material 3
Genes (316): CD48, FCN3, CA8, INSC, ACAT2, OTOF, NAA35, GSG1L, ARHGAP10, ABCD2, MSR1, NFATC2, CHORDC1, DEFA1B, ZCCHC9, ZMYND11, CD3G, ALOX15, PNRC2, FDXR, RPS27, SLC39A7, SRGAP1, ACSF2, UGT2B28, CLC, ZC3H8, PRSS41, RUMY2, SF3B1, HMGXB4, IK, SCML1, CNNM4, RPL18A, LACTB2, WDR43, YDJC, CFAP54, CACNG6, CEBPZOS, PTPRK, IFIT3, HRH4, MOK, TMEM50B, SVIP, BRD9, BACE2, SPATS2L, ANKRD36B, NMRK1, HIRIP3, SMPD3, APCDD1, PTPN4, TMEM220, IFI44L, NT5DC4, TESPA1, RNASE2, GLOD5, ATP2A3, MX2, MT-CO2, NTSR1, NELL2, KRT23, NFKBIE, BRD3, PTGER2, SIGLEC8, SP100, KPNA5, LMO7, PDE4D, PTS, SLFN12L, MAP7D3, ANKRD36C, TRADD, ZNF600, LPCAT4, AGBL3, TRB, HHIPL1, OASL, MRPL57, C2orf92, TCAF2, C5orf58, AK5, ARRB1, EPSTI1, HAPLN3, ENTR1, GZMB, PLXNA2, ANKDD1A, USP18, CSTA, NHSL1, HDAC7, IFIT1, SIGLEC1, CD96, SLC16A9, ORC5, PRP4K, CD248, FAM228B, DPH6, CLIP2, LIMD2, S100A9, MT-ATP8, EXOC3L2, XAF1, SCAMP5, AIMP1, ZNF248, MMP8, PLEKHB1, GATA3, DEFA4, EEF2K, EIF2AK2, STOM, TNFSF13B, LST1, ALMS1, ATP5PF, ANKRD12, NRCAM, EOLA1, PAFAH2, HEBP2, CD81, IFITM3, ANKRD36, ILKAP, RNF175, ZC3H15, CMPK2, NSA2, CD200R1, FBXO39, TMEM167A, STK36, BRI3BP, EOLA2, DDX24, SPATC1, SNRNP27, THEMIS, KIFAP3, TSGA10, ATP6V1E2, KIAA1328, ACACB, TRAM2, C8orf33, SLC25A28, TMBIM4, ZNF569, DUSP23, MS4A1, AFF2, HPD, METTL9, ZNF554, RPS5, SLC39A8, NOP53, SERPINB10, WASHC1, GOLGA8B, SYF2, ZNF75D, DEK, GTF2IRD2B, MS4A4A, DEFA3, PNPLA6, OXA1L, NPAS3, INSR, BDH1, RPS6KA2, ACER2, CACNA1A, LGALS12, AHDC1, LARP7, CISD2, MIEN1, ARGLU1, RASA3, APCDD1L, OXLD1, JUND, IFITM1, FA2H, AXIN1, MIOS, CAPRIN2, IFI44, ARHGEF12, LCN2, ZNF783, CCDC86, SERPING1, ZBP1, GALNT1, PHF11, IDI1, COXFA4, IL5RA, MERTK, FMNL3, UBXN1, SPNS3, IL1RN, SLC38A1, PATJ, CRTAM, MBLAC2, SLIT1, AGTRAP, CCDC59, TNFAIP6, RETREG3, BCKDK, DEFA1, RAB11FIP3, ZC3H12B, MCOLN1, SCAF8, CDHR3, PAQR7, TRABD2A, EMC10, RSAD2, P2RY10, RSPH9, APOL3, PARVB, TYROBP, NHP2, NINJ1, SMTNL1, UCHL5, CD8A, GOLGA8A, SIRPD, TMEM168, RBM8A, HERC5, GRAP2, LGALS1, TOPORS, NR3C2, BRCA1, EPHB2, PYHIN1, VILL, OAS1, TIMM17B, OOSP1, DAW1, TNFRSF11A, ZNF780B, PTK7, BEX2, CLEC2D, MFAP1, SLC35D1, KRR1, PCSK5, TRAPPC5, LFNG, TMEM205, EPN2, SAT1, NTNG2, IFI6, ISG15, SUV39H1, PRSS33, CA4, CACNG8, FAAH2, TRIM22, CNKSR2, S100A12, CAMSAP2, C12orf57, VPS37C, PHETA2, CTNNB1, IHO1, PLEKHA1, HSD17B10, MX1, PGP, LTF, MMP14, LYAR, ESYT1, MYRFL, GAPDH, TCN2, OAS3, MED24, UGT2B11, MTERF2

Column: 12969_2022_747_MOESM3_ESM.xlsx-CRMO_vs_Control_vs_Infection-Gene_Symbol
Caption: Supplementary Material 3
Genes (313): LRP10, HOXA2, HERC5, ZNF248, TRADD, PDCD6, SLC16A9, INKA1, RPS6KA2, CORO1A, CIMAP1B, SLC25A28, IFITM3, ESF1, CXCR1, OASL, TTC12, TESPA1, DCP1B, TMBIM4, SERPINA1, CD200R1, CNGB1, SLC38A1, BOD1L1, NOP53, RAB11FIP3, APOL3, GBP2, TRIM22, DDX60L, LYAR, RRP8, ZMAT1, RPL29, PRP4K, EIF2AK2, DUOX1, MTX1, IFIT1, MS4A4A, TMEM220, ACCSL, INHBB, GGT7, GOLGA8A, SUV39H1, TMED2, EPSTI1, RSAD2, FES, IL5RA, ASB7, MERTK, ELANE, VEGFB, PCSK5, ACSF2, SPIN3, PDE4D, CD96, UBXN2B, ZNF154, H3-3A, MIEN1, ALOX15, PI3, CXCL16, GRAP2, KIF4A, TMEM223, EPCIP, CTRL, NT5DC4, CLEC4E, KPNA5, TMEM132B, CCDC59, CIT, SPNS3, FHIP2A, ZNF155, ANKDD1A, PTTG1IP, PNISR, H2BC5, TMEM50B, NAA35, IFI44, IFI44L, SOCS4, CARD16, TAF1A, SLAIN1, CNOT3, LBH, OLAH, CFAP54, SPAG11A, NR3C2, NHP2, ZNF569, VSIG1, FCN1, MSRB2, OOSP1, RPP38, TRABD2A, BACE2, SELL, SLC35D1, TOP1, DDX24, MT-ND4, USP18, OAS3, UBE2D4, APBB1, IMMP1L, VIM, GTPBP8, UGT2B11, THUMPD1, PTK7, CD8A, HHIPL1, HRH4, ANKRD36C, RHOG, RASGRP1, KIFAP3, CHMP2B, CEACAM4, TSGA10, SIGLEC8, POGLUT2, FAM111A, TCIRG1, MT-CO2, CACNA1A, GLOD5, TSEN54, OXA1L, CHORDC1, RBP7, GTF2IRD2B, CD48, MSR1, PHETA2, FAM53B, ZC3H12B, DCBLD2, RPL13, CLC, CYBC1, BRI3BP, SP100, IHO1, ACER2, PLEKHB1, FN3KRP, NUSAP1, CDC25C, SMPD3, SIGLEC1, IL10RB, KIF3A, OR6C70, KIAA1328, DGKK, GSG1L, APCDD1L, SPATS2L, ISG15, WDR43, PATJ, CLEC2D, STK36, ZNF600, PTGER2, ENTR1, TYROBP, ZMYND11, RPL18A, NELL2, CDC50B, RGS20, CDHR3, FCGR2A, SYF2, RBMX2, ZNG1A, GOLGA8B, BRD3, AQP9, PPIG, CLCN6, ST8SIA5, MSRB1, ZBTB14, HPD, GATA3, GNLY, CD248, ABTB3, CASP4, LST1, MCMBP, CNKSR2, ATP5PF, CLCA2, PRSS33, EEF2, SH2D1A, EPN2, TNFSF13B, EDAR, CD33, SF3B1, ITPRIP, CCDC86, BBOF1, NRCAM, ANAPC13, UBXN1, IFITM1, ABCG8, MIA3, SRGAP1, TCN2, TERF1, NFATC2, MRGPRX2, AK5, AGTRAP, KLHDC8B, IFT25, ZC3H8, LILRB3, ASAH1, MX2, PRSS41, CACNG6, C2orf76, CRTAM, SPSB2, SHFL, OAS1, ORC5, NTNG2, ZNF439, IFIT3, NUP214, CMPK2, NME3, SPEF2, ACACB, RNF175, ZBED11, KRR1, TNFAIP6, PIGH, CARD19, RSPH9, LEAP2, PTPN4, SMAP2, JDP2, P2RY10, TIGD6, UGT2B28, PLPP4, PAQR7, PARP14, ACAA2, MTERF2, DUSP3, ATXN2L, PYHIN1, BRCA1, C2orf92, IL21R, ZNF554, TMEM140, AIMP1, SERPING1, C12orf57, MX1, IKZF2, RPL15, LILRA6, LUC7L3, LCP2, SAT1, ZBP1, TCAF2, UPP1, FCMR, RPS5, NOC4L, RRP15, IK, ALMS1, CHMP5, LY9, PLEKHA1, FBXO39, ADRM1, IRF7, ACOXL, CCR3, XAF1, IFI6

Column: 12969_2022_747_MOESM3_ESM.xlsx-IFN_vs_Control_vs_Infection-Gene_Symbol
Caption: Supplementary Material 3
Genes (220): ZMYND11, RPE, ALMS1, CNKSR2, KLHL7, RIC3, TSGA10, LBH, VPS13A, PDE4D, NRCAM, IHO1, BRI3BP, IFITM1, CASS4, NSUN6, DPH6, GCNT4, MLH3, ORC5, GTF2IRD2B, XAF1, CFAP54, FANCC, KPNA5, C12orf57, KIFAP3, MRPL57, SBK1, MTRFR, TTN, ZC3H12B, PDLIM5, NTNG2, GATA3, BRCA1, HPD, OAS1, ZNF585B, EDAR, KCNH8, ZNF554, IFITM3, IFI6, PTPRK, EIF2AK2, RSAD2, LMLN, SPEF2, ACACB, NPTXR, IFI27, VSIG1, MX1, PTPN4, MSR1, PAQR7, BCL11B, PRR3, CNGB1, POGLUT2, CIT, CACNA1A, NELL2, INHBB, SC5D, NR3C2, CCDC86, IKZF2, MOXD1, HRH4, ZNF248, TCN2, RSPH9, GOLGA8B, TSEN54, DHX58, IRF7, PRSS41, IL5RA, TTLL4, AK5, P2RY10, ZNF569, DGKK, EPN2, ZC3H8, AGBL3, TUBGCP5, ABTB3, TRABD2A, ACAT2, LMTK3, SLC35D1, UGT2B11, BACE2, AXIN1, IFIT1, CRTAM, USP18, CACNG6, PLEKHA1, C2orf92, SH3PXD2B, PHF11, COL4A5, PYHIN1, SLC38A1, SIGLEC1, ENTR1, SLAIN1, TRA, PRSS33, MERTK, ACER2, MCM10, CLCA2, KIAA1328, GGT7, SPNS3, TMEM223, CMPK2, BCAT1, CAT, URGCP, IFI44, CHAF1B, GOLGA8A, FBXO39, CEP57, PLEKHB1, EPHB2, ABCD2, ACSF2, CDHR3, ATP6V1E2, EPSTI1, AFF2, IFIT3, TESPA1, NAA35, CD96, OOSP1, ZNF275, ALOX15, CD200R1, PATJ, SLC16A9, RRP15, ZNF154, HHIPL1, HESX1, OASL, RPS6KA2, UGT2B28, RERGL, ZNHIT6, DYNLT1, GRAP2, CAMK1D, JDP2, OXCT1, ASPHD2, PHETA2, SERPING1, UCHL5, MIOS, PCSK5, HBEGF, RPTOR, OLAH, CAMKK1, RAB11FIP3, SLC9C1, ZNF600, IL1RN, IFIT5, C5orf63, SERPINI1, TRIM22, CD28, CLC, GSG1L, CD3G, SLFN12L, ZNF675, ANKRD36C, SMPD3, MTMR8, CCDC141, LAX1, UXS1, ZNF780B, SLC39A8, FAAH2, SIGLEC8, SRGAP1, BIRC3, COL19A1, EPCIP, FDXR, GLOD5, SDK2, ISG15, MTERF1, ESF1, IFI44L, RNF175, NT5DC4, HERC5, ZNF333, SUV39H1, OAS3, OAS2, SKI, RTP4, CLEC2D, LY6E, SPATS2L, ACOXL

Column: 12969_2022_747_MOESM3_ESM.xlsx-JIA_vs_Control_vs_Infection-Gene_Symbol
Caption: Supplementary Material 3
Genes (261): SLC35D1, TAF7, CTNNB1, GPC3, ATP2A3, CACNA1A, NR3C2, RPS15, STOM, RPL18A, LY6E, C5orf58, CACNG6, PTPRK, OXA1L, AK5, MOK, APH1A, PTGER2, TMEM167A, UFL1, P2RY10, EEF2K, NINJ1, IFI6, AGTRAP, POLR2A, IKZF2, STK36, KRR1, IL5RA, CALM1, VSIG1, ABCD2, PCSK5, ARMCX3, CCDC59, SCAF8, EDA, SLC16A9, SP100, RSAD2, CFAP157, SIGLEC1, HSD17B11, NRCAM, NUP214, PNISR, SLC38A1, CD48, BCKDK, GPATCH4, EMC10, MS4A4A, ZNF569, MAP7D3, ANKRD36, ZC3H12B, NT5DC4, RPS6KA2, TMEM50B, SMTNL1, CD96, MOV10L1, CAPRIN2, SPATS2L, PNN, MT-ATP8, MCOLN1, TYROBP, PTTG1IP, FLACC1, MRPL52, ZNF780B, SIRPD, ZMYND11, NELL2, GLOD5, SYMPK, PLEKHB1, CLC, DEFA1B, BTNL8, HMGXB4, OOSP1, VPS13A, CEP290, PHETA2, TRABD2A, ANKRD12, GALNT1, ALDH6A1, RO60, RIC3, TMBIM4, PNRC2, ALOX15, MAP10, PAFAH2, OAS1, FAM228B, CNKSR2, RCBTB2, COMMD9, ZNF783, PDE4D, ZNF248, DEFA1, ZNF154, SLC22A2, CD82, IFI27, ZBTB14, CRTAM, CEPT1, PYHIN1, IFI44L, ARGLU1, PRP4K, PRSS33, RCCD1, HIRIP3, MFAP1, CD8A, SNRNP27, NHP2, GSG1L, CHORDC1, KLHDC8B, PLEKHA1, GRAP2, CLEC2D, S100A12, IRAK3, NAA35, UGT2B28, ACP5, SF3B1, IFIT3, LYAR, GATA3, GANAB, BBOF1, ACER2, LRRC59, ASPHD2, MBLAC2, TOPORS, INHBB, ISG15, OLAH, ABTB3, IL1RN, PRSS41, HHIPL1, PTPN4, IFI44, MERTK, DEFA4, CCDC86, GRIPAP1, KIAA1328, ZNF865, ANKRD36B, NPAS3, UGT2B11, ZNF385B, POGLUT2, JDP2, HERC5, HPD, SRGAP1, EPSTI1, CDHR3, CCDC88C, ALMS1, MX2, SPNS3, ZNF600, CMPK2, BRD9, EPHB2, SLC25A28, RSPH9, SLC39A7, KIFAP3, CCR3, ESF1, ORC5, RPL12, TRIM22, APOL3, APCDD1L, GOLGA8A, LTV1, SUV39H1, HRH4, ANKRD36C, IFITM3, IFITM1, CCDC82, ACOXL, CD200R1, RAD54L2, PTK7, NTNG2, PTS, MX1, KIN, CMTR2, OR6C70, OASL, CRNKL1, OAS3, C8orf33, BACE2, CD3G, RAB11FIP3, FBXO39, SMPD3, SERPING1, ZC3H8, SRSF11, CSTA, CNGB1, TSGA10, DEK, MSR1, BRCA1, PHETA1, MGAT3, HAPLN3, IHO1, IMMP1L, AIMP1, CA4, SIGLEC8, SAT1, USP18, SPEF2, ZC3H15, C5orf63, ATP6V1E2, IFIT1, LARP7, ACSF2, MTERF2, BRI3BP, PATJ, ZNF75D, CD44, MIOS, SLFN12L, NSA2, CFAP54, TESPA1, DEFA3, SH3BGRL, GOLGA8B, NFKBIE, MYRFL
